Paper: PMC7427100
Gene lists read by software from the paper's tables and supplementary files (Rummagene). Names were converted to human gene symbols, whatever the organism studied; row order is not kept.

Column: 41419_2020_2858_MOESM3_ESM.docx-0-Primer_sequence
Caption: Supplementary material 2
Genes (16): ITGB3 PCK2 PDGFA LAMA2 LAMA3 DDIT4 COL6A3 LAMA4 ITGA7 GAPDH DCHS1 COL5A1 ITGA2 ITGA10 SPP1 SHC2
